Paper: PMC6805636
Gene lists read by software from the paper's tables and supplementary files (Rummagene). Names were converted to human gene symbols, whatever the organism studied; row order is not kept.

Column: 13287_2019_Article_1429.nxml--Primer
Caption: Total RNA was extracted from a minimum of 5 × **1**  List of the primers used for PCRCD105CD90CD44CD45ALPBMP2AggreCOMPCol2a1FABP4LEPPPARγOPCA9GAPDH18S
Genes (9): CD44, BMP2, FABP4, PTPRC, THY1, LEP, GAPDH, COMP, CA9
